Paper: PMC9929207
Gene lists read by software from the paper's tables and supplementary files (Rummagene). Names were converted to human gene symbols, whatever the organism studied; row order is not kept.

Column: mmc2.docx-3-OFFICIAL_GENE_SYMBOL
Caption: Supplementary material
Genes (5): DAP3 IP6K2 SLF2 EHBP1 RUNX1

Column: mmc2.docx-7-Gene_Symbol
Caption: Supplementary material
Genes (34): ZNF189 TAF1 PPP1R12A MELK UTRN MACROH2A1 CAMTA2 PASK CLK2 NCOA6 MAP4K4 BRD2 IRAK1 PBRM1 ERF SP3 BAZ2B NR3C1 CTBP2 SNAPC4 CALD1 DICER1 ADNP2 MINK1 NCOR1 KDM5C SAMD4B PAK4 CAMKK2 FER FOXJ3 NEK9 BRD4 LATS1

Column: mmc2.docx-8-Gene_Symbol
Caption: Supplementary material
Genes (39): GUK1 DDR1 ZC3H13 ITPR1 PTPN22 ATP13A2 CDC25B SMAD3 EIF4E ZBED1 HNRNPD MACROH2A1 JAK1 PRKAR2B FOXO3 PFKP ZNF544 PPP1R12C LIMK1 TGFBRAP1 CDSN APBB2 PFKM MUC4 PCBP4 SEMA7A EZH1 PPP2R1B BMP7 LIMS1 STK25 PI4KB TRAK1 DPYSL3 IGFBP2 DST SS18 ZBTB35 UBE3A

Column: mmc2.docx-9-NDRG2
Caption: Supplementary material
Genes (8): ZNF48 CPEB2 CREB3L1 KMT2C SLC35B2 MRTFB FREM1 ZNF662
